Gene lists read by software from the paper's tables and supplementary files (Rummagene). Names were converted to human gene symbols, whatever the organism studied; row order is not kept.

Genes (1273): AAMDC, AASDHPPT, ABCA5, ABCD3, ABCG1, ABHD18, ABLIM1, ABRACL, ABRAXAS1, ABTB2, ACAT1, ACBD3, ACOX1, ACP1, ACVR1, ADAM17, ADAM32, ADD2, ADK, AEBP2, AGA, AGAP2, AGL, AHI1, AIFM1, AIG1, AK8, ALCAM, ALG14, ALKBH6, ALKBH7, AMMECR1, AMOTL1, ANAPC10, ANAPC11, ANAPC4, ANKRD13A, ANKRD44, ANKRD49, ANLN, ANO10, ANO4, ANO6, ANXA1, ANXA7, AOPEP, AP1S2, AP2S1, AP3B1, AP4E1, AP5M1, APAF1, APBB1IP, APOM, APPBP2, APPL1, ARAP2, ARB2A, ARGLU1, ARHGAP18, ARID4A, ARID4B, ARL13B, ARL15, ARL2, ARL3, ARL5B, ARMH4, ARNT, ARPC3, ARPC5L, ARRDC3, ASB3, ASDURF, ATAD2, ATAD2B, ATG10, ATG14, ATM, ATOSA, ATP11B, ATP11C, ATP23, ATP2B1, ATP5F1C, ATP5IF1, ATP5MC2, ATP5MC3, ATP5ME, ATP5MK, ATP5PF, ATP5PO, ATP6V1D, ATP6V1F, ATP6V1G1, ATP7A, ATP8B4, ATRN, ATRNL1, ATXN1, ATXN7, ATXN7L3B, AUH, AUNIP, AURKA, AURKB, AVL9, AVPI1, B3GLCT, B4GALT1, BABAM2, BAG3, BAG4, BARD1, BBLN, BBOF1, BCAP29, BCL11B, BCL2L11, BCL7C, BCLAF1, BGLAP, BIRC2, BLTP3A, BLTP3B, BMX, BNIP2, BORCS7, BPGM, BPNT2, BRAF, BRI3, BRIP1, BTD, BTG1, C10orf143, C12orf57, C15orf61, C18orf21, C1D, C1orf105, C1orf122, C1orf52, C1orf53, C1orf54, C2orf69, C2orf76, CA11, CA8, CADPS2, CALM2, CAMK1D, CAMK4, CAMKK2, CAMKMT, CARHSP1, CARMIL1, CASD1, CASP3, CASQ1, CATSPER2, CBL, CBLB, CCDC112, CCDC12, CCDC149, CCDC167, CCDC174, CCDC18, CCDC34, CCDC59, CCNB2, CCNI, CCNK, CCNT1, CCNT2, CCR10, CCSER2, CD3G, CD52, CD9, CD96, CDC14A, CDC14B, CDC26, CDC40, CDC50A, CDC7, CDCA3, CDH12, CDK1, CDK2, CDKN1B, CDKN2A, CDKN2C, CDKN3, CENPH, CENPK, CENPM, CENPN, CENPS, CENPW, CEP112, CEP55, CEP57, CEP63, CEP70, CEP85L, CFAP36, CFAP91, CFAP99, CHCHD1, CHCHD7, CHD1, CHD6, CHD9, CHEK1, CHM, CHMP4B, CHRAC1, CIB2, CIBAR1, CIMIP2A, CIP2A, CIRBP, CIRSR, CITED2, CKAP2, CKAP5, CKS1B, CKS2, CLCN3, CLDN7, CLDND2, CLOCK, CLSPN, CLTC, CLYBL, CMC1, CMC2, CMC4, CNIH4, CNOT6L, CNTLN, COA5, COCH, COMMD3, COPG2, COQ10B, COQ3, COX14, COX20, COX5A, COX6B1, COX6B2, COX7A2L, COX8A, COXFA4, CP, CPD, CPEB2, CPEB4, CPNE3, CPPED1, CPS1, CPSF6, CREB1, CREM, CRLF3, CRTAM, CRTAP, CRYBA4, CRYBG2, CRYZL1, CSDE1, CSKMT, CSNK1A1, CSNK1G3, CST3, CSTB, CSTF3, CSTPP1, CTDSPL2, CUL3, CWC15, CWC25, CWC27, CWF19L2, CYCS, DAB2IP, DAPK2, DAPL1, DBF4, DBI, DBP, DCLRE1C, DCP2, DCTN3, DCTN4, DDB2, DDX21, DDX46, DEGS1, DEK, DENND1B, DEPDC1B, DESI2, DHRS12, DHTKD1, DHX29, DHX36, DIAPH2, DIP2B, DIPK1A, DLG2, DLGAP5, DMTF1, DNAH14, DNAJB14, DNAJB9, DNAJC1, DNAJC10, DNAJC18, DNAJC19, DNAJC24, DNAJC27, DNAJC3, DNAJC4, DNAJC5, DNPH1, DOCK1, DOCK11, DOCK3, DPM3, DPP8, DPY19L3, DPY19L4, DPYSL3, DTWD1, DYNC1I2, DYNLRB1, DYNLT1, DYNLT3, E2F8, EDEM1, EDF1, EDRF1, EEF1G, EFEMP1, EGFL8, EHBP1, EIF1AX, EIF1B, EIF2AK4, EIF3E, EIF3F, EIF3J, EIF3K, EIF3M, EIF4A1, EIF5, EIF5B, ELF2, ELOA, ENOSF1, ENOX2, ENPP1, ENPP2, ENTPD4, ENY2, EPC1, EPHB1, ERCC6L2, EREG, ESCO1, ESRRB, ESYT2, ETV2, EXD1, EXOC5, EXOC6, EXOC6B, EZH2, FAM107B, FAM133B, FAM149B1, FAM162A, FAM174A, FAM177A1, FAM204A, FAM76B, FAM91A1, FANCI, FANCL, FAR1, FASTKD5, FAT3, FAU, FBXL12, FBXL20, FBXL4, FBXO32, FBXO33, FBXO5, FBXO9, FGGY, FHIT, FKBP11, FLVCR1, FMC1, FMC1-LUC7L2, FNBP1, FNIP1, FOSB, FOXP1, FRA10AC1, FST, FTH1, FXYD1, FXYD7, FYN, FYRD1, GABARAP, GABARAPL1, GABARAPL2, GALNT1, GALNT3, GALNT7, GATA3, GBE1, GGH, GGNBP2, GHR, GIN1, GINS3, GLCCI1, GLI1, GLIPR1, GLIPR2, GLRX, GLRX2, GMDS, GMFB, GMFG, GMNN, GNAS, GNG2, GNG5, GOSR1, GPATCH8, GPBP1, GPC6, GPCPD1, GPT, GPX4, GRB2, GREB1L, GRPEL2, GSK3B, GTF2A1, GTF2A2, GTF2F2, GTF2H5, GULP1, H1-2, H1-4, H2AC20, H2AC21, H2AC25, H2AC6, H2AJ, H2AX, H2AZ2, H2BC3, H3-3A, HAPSTR1, HCST, HDDC2, HELLS, HELQ, HEXA, HIGD2A, HINT2, HMCN2, HMGB1, HMGN3, HMGN5, HMMR, HNRNPA3, HNRNPDL, HNRNPH3, HNRNPK, HP1BP3, HSCB, HSD11B1, HTATIP2, HYCC1, ICOS, ID2, IDNK, IDUA, IFT20, IFT25, IFT43, IFT46, IGF2, IGFBP2, IGFBP4, IKZF2, IL17RB, IL1RAP, IL26, IL6ST, IMMP1L, INAFM1, ING2, ING3, INO80C, INPP5D, INPP5F, INTS6, INTS6L, IP6K2, IPCEF1, IPMK, IPO7, IQGAP2, ISCA1, ISCA2, ISCU, ITFG1, ITGA2, ITGA4, ITGA6, ITGAE, ITGB1, ITGB1BP1, ITGB3BP, ITK, JAZF1, JMJD1C, JPT1, KARS1, KAT6B, KATNA1, KBTBD3, KCNK12, KCTD12, KCTD9, KDM2B, KHDC4, KIAA1143, KIAA1328, KICS2, KIF11, KIF15, KIF23, KIF2A, KIF4A, KIRREL3, KIT, KLF13, KLF2, KLF3, KLHL15, KLHL7, KNTC1, KPNA4, KRR1, KRT10, KRT28, KTN1, KYAT3, LACTB, LAMTOR4, LCORL, LEKR1, LGALS1, LIN54, LRBA, LRRCC1, LSM1, LSM5, LSM7, LSM8, LUZP2, LYRM7, LYSMD3, M6PR, MAD2L1, MAF, MAGEE2, MAGI2, MAGOH, MAML3, MANBA, MANEA, MANEAL, MAP1LC3A, MAP1LC3B, MAP2K5, MAP2K6, MAP3K15, MAP3K5, MARCHF6, MARVELD2, MBD2, MBD5, MBIP, MBNL1, MCOLN3, MCTS1, MCU, MED12L, MED13, MED13L, MED30, MED31, METTL5, METTL9, MGAT4A, MGAT5, MICOS10, MICOS13, MIER1, MIF, MIOX, MISO1, MKNK2, MLLT10, MLLT3, MMAA, MMS22L, MNAT1, MND1, MOCS2, MOSPD3, MPC1, MPC2, MPHOSPH8, MPLKIP, MPZL3, MROH9, MRPL11, MRPL30, MRPL33, MRPL39, MRPL41, MRPL52, MRPL53, MRPS14, MRPS18C, MTDH, MTERF2, MTF2, MTFMT, MTMR8, MTPN, MTRF1L, MXD1, MXI1, MYEF2, MYL3, MYL6, MYO1D, MYO5A, MYSM1, MZT2B, NAA20, NAA35, NAE1, NANS, NBDY, NBEA, NBEAL1, NCAPG, NCK1, NCR3, NDC80, NDEL1, NDUFA11, NDUFA12, NDUFA2, NDUFA5, NDUFA6, NDUFAB1, NDUFB10, NDUFB2, NDUFB4, NDUFB6, NDUFB7, NDUFC2, NDUFS4, NDUFS5, NDUFV2, NEB, NEDD4, NEDD8, NEK1, NEMF, NET1, NEXN, NFIB, NFIC, NIBAN1, NINJ2, NIT2, NKAPD1, NKIRAS1, NME1, NME3, NME7, NME9, NNT, NOB1, NOL7, NOP53, NOXA1, NPAT, NPEPPS, NR3C1, NR4A2, NRG2, NRIP1, NRM, NSF, NSMCE2, NT5DC1, NT5M, NTAN1, NTRK1, NUCB2, NUCKS1, NUDT14, NUDT8, NUF2, NUFIP1, NUP42, NXN, NYAP2, OBSL1, OFD1, OGA, OGDH, OPRM1, ORC3, ORC4, OSBPL10, OSBPL1A, OSBPL6, OSBPL8, OSER1, OST4, OSTF1, OXCT1, OXR1, PACRG, PACS1, PAG1, PAIP2, PAK2, PALS1, PAM, PANK1, PANK2, PARD3, PARPBP, PBK, PBRM1, PBX3, PCBD2, PCBP2, PCNA, PCYT1B, PDAP1, PDCD4, PDCD5, PDE3B, PDE4B, PDE4D, PDE7A, PDK1, PET100, PFDN1, PFDN5, PHACTR2, PHF20, PHLPP1, PHOSPHO2, PHTF2, PI3, PIAS2, PICALM, PIGF, PIGH, PIGP, PIK3C2A, PIN4, PIP4K2A, PITPNB, PKMYT1, PKN2, PLEKHA1, PLEKHA2, PLEKHB1, PMAIP1, PNPLA8, PNRC1, POLB, POLE2, POLH, POLI, POLR1D, POLR1H, POLR2G, POLR2I, POLR2L, POLR3G, PPIG, PPIH, PPIL4, PPP1CB, PPP1CC, PPP1R12A, PPP1R2, PPP1R35, PPP2R5A, PPP2R5C, PPP2R5E, PRC1, PRDM10, PRDX6, PREX2, PRKAA1, PROCA1, PRP4K, PRXL2C, PSENEN, PSME3IP1, PSMG2, PTGER1, PTPN11, PTPN13, PTS, PYURF, R3HDM1, RAB11FIP2, RAB28, RAB2A, RAB3C, RAB3GAP1, RABAC1, RABEP1, RACGAP1, RACK1, RAD18, RAD51B, RALGAPA1, RALGAPB, RAPGEF2, RAPH1, RASAL2, RASGEF1A, RB1, RBL1, RBM18, RBM20, RBM27, RBM3, RBMS1, RBPJ, RC3H1, RCOR1, RCOR3, RECQL, REEP3, REL, RELN, RETREG1, REX1BD, RFC1, RFC3, RFC4, RFX3, RGCC, RGS10, RGS2, RGS9, RHBDD3, RICTOR, RIOK3, RIPK1, RMDN2, RMND5A, RNF111, RNF145, RNF168, RNF180, RNF19A, RNF7, RNGTT, RNLS, ROBO2, ROCK1, ROMO1, RORA, RP9, RPA1, RPL10, RPL11, RPL12, RPL13, RPL14, RPL17, RPL18, RPL18A, RPL22, RPL24, RPL26, RPL27A, RPL28, RPL29, RPL3, RPL31, RPL32, RPL35, RPL36, RPL36A, RPL36AL, RPL37, RPL38, RPL4, RPL7A, RPL8, RPL9, RPLP0, RPLP1, RPRD2, RPS11, RPS12, RPS16, RPS18, RPS19, RPS20, RPS21, RPS25, RPS27A, RPS4X, RPS5, RPS6, RPS6KA3, RPS8, RPSA, RRAGB, RRM2B, RSBN1, RSRC1, RSU1, RTF1, RTN4IP1, RUFY2, RUNX3, RWDD3, RWDD4, S100A10, S100A11, S100A13, S100A4, SAMSN1, SANBR, SAP18, SAP25, SAP30, SAP30L, SARNP, SASS6, SAT1, SBNO1, SCAF4, SCAND1, SDF2L1, SDHAF3, SDR16C5, SEC11C, SEC22A, SEC62, SEC63, SECISBP2L, SENP2, SENP5, SENP6, SERPINE3, SESN3, SETD7, SF3B6, SGK3, SGO1, SH2D1A, SH2D4B, SH3BGRL3, SH3KBP1, SH3RF1, SHC4, SHOC2, SIRT1, SIVA1, SKAP1, SLA2, SLAMF1, SLC16A11, SLC16A4, SLC23A1, SLC24A2, SLC25A16, SLC25A24, SLC25A3, SLC2A5, SLC30A6, SLC35B3, SLC35D1, SLC36A1, SLC38A1, SLC41A2, SLC44A1, SLC4A7, SLC5A10, SLC66A3, SLC9A8, SLC9A9, SLF1, SLF2, SLIRP, SLIT1, SLK, SLTM, SLU7, SMAD5, SMARCA5, SMARCD3, SMARCE1, SMC1B, SMC2, SMC3, SMC4, SMC6, SMDT1, SMG1, SMIM26, SMPD3, SMTN, SMYD3, SNAPIN, SNIP1, SNRK, SNRNP25, SNRPB2, SNRPD2, SNRPG, SNTB2, SNX13, SNX14, SNX20, SNX5, SON, SORL1, SPA17, SPAG7, SPC24, SPC25, SPCS1, SPCS3, SPDYA, SPOPL, SPPL2A, SREK1IP1, SRI, SRPK1, SRPK2, SRPX2, SRSF11, SRSF5, SS18L2, SSH2, SSNA1, SSR1, SSR4, ST3GAL3, ST3GAL6, ST8SIA4, STAG2, STAM2, STAMBP, STARD4, STIM2, STK38L, STK39, STK40, STMN1, STMP1, STX7, STXBP5, SUB1, SUCO, SUDS3, SUMO1, SUPT3H, SUZ12, SVBP, SYCP3, SYF2, SYTL3, TAF10, TAF15, TAF5, TAFA2, TAX1BP1, TBC1D4, TBC1D8B, TBCA, TBL1XR1, TCEA2, TCP11L1, TDG, TEKT2, TENM1, TENT4B, TET1, TET2, TEX10, TEX14, TEX30, TFAM, TFDP2, TGFB1, THOC7, THSD4, TIAM1, TM2D3, TM7SF3, TMA16, TMA7, TMEM108, TMEM126A, TMEM135, TMEM14C, TMEM160, TMEM167B, TMEM183A, TMEM219, TMEM220, TMEM247, TMEM263, TMEM41B, TMEM65, TMPRSS12, TMSB10, TNFAIP3, TNKS, TNKS2, TOB2, TOMM20, TOMM5, TOP2A, TOPBP1, TPK1, TPM3, TPPP3, TPX2, TRA2B, TRAF1, TRAF3IP3, TRAPPC6A, TRAPPC6B, TRIM23, TRIP4, TRMT10C, TRMT11, TRPM7, TRPS1, TRPT1, TSPAN2, TSPAN5, TSPEAR, TSTD3P, TTC14, TTC39B, TTC9C, TTK, TTL, TVP23B, TWSG1, U2AF1L4, U2SURP, UACA, UBA52, UBAC2, UBE2D2, UBE2H, UBE2K, UBN1, UBR5, UBTD2, UBXN7, UEVLD, UFC1, UGCG, UHMK1, UPF2, UQCC2, UQCC6, UQCR10, UQCRH, UQCRQ, URGCP, URI1, USP12, USP15, USP16, USP28, USP3, UST, UTP23, UXT, VAMP4, VAMP5, VGLL4, VPS35L, VPS36, VRK1, VSIG10, VTI1A, WASF2, WASL, WBP4, WDPCP, WDR20, WDR33, WDR70, WIF1, XPA, XRN1, XTBD1, YAF2, YBEY, YBX1, YPEL3, YTHDC1, YTHDF3, YWHAB, YY1, ZBTB1, ZBTB25, ZBTB35, ZDHHC20, ZEB1, ZFC3H1, ZFR, ZFYVE16, ZFYVE9, ZMYM5, ZNF326, ZNF33B, ZNF362, ZNF367, ZNF395, ZNF41, ZNF432, ZNF451, ZNF609, ZNF667, ZNF706, ZNF787, ZYX
Column: DataSheet_1.xlsx-CD4_D7-Unnamed_7
Caption: and 39 at day 15 (14 upregulated and 25 downregulated) ( Figure 3A ; **Supplementary File 1**)  Click here for additional data file

Genes (33): ADAR, BHLHE40, CHST12, CMPK2, DHX58, EPSTI1, IFI44, IFI6, IFIH1, IFIT2, IFIT3, IRF3, IRF9, ISG15, LGALS3BP, MX1, MX2, NLRC5, OAS2, PECAM1, PITPNM2, PMEPA1, PNPLA7, RNF213, RTP4, S1PR5, TRANK1, TRIM25, UBA7, UBE2L6, WARS1, XAF1, ZNFX1
Column: DataSheet_1.xlsx-CD8_D3-Unnamed_1
Caption: and 39 at day 15 (14 upregulated and 25 downregulated) ( Figure 3A ; **Supplementary File 1**)  Click here for additional data file

Genes (1116): AAAS, AACS, AARS1, ABCB10, ABCB6, ABCB8, ABCC10, ABCF1, ABCF3, ABHD17A, ABHD8, ABT1, ACACA, ACOT7, ACOT8, ACOX3, ACSF3, ACSS1, ACTR1B, ADAM15, ADAMTSL4, ADAR, ADCK2, ADCK5, ADGRG5, ADISSP, ADRM1, AEN, AGBL3, AGRN, AHCY, AHSA1, AIMP2, AIP, AK2, AKAP1, AKT1, ALAS1, ALDH16A1, ALDH18A1, ALDOA, ALG12, ALG3, ALKBH4, ALKBH5, AMPD2, ANAPC2, ANO8, AP1S1, AP2A2, AP3D1, AP5B1, APBA3, APEH, APMAP, ARAP1, ARFGAP1, ARFGAP2, ARFRP1, ARHGAP20, ARHGAP27, ARHGDIA, ARID1A, ARID3A, ARMC6, ARMC7, ARMCX6, ASPSCR1, ATAD3A, ATF3, ATF4, ATF6B, ATG101, ATG4B, ATG4D, ATP10A, ATP13A1, ATP5F1D, ATP6V0C, ATPAF2, ATRIP, AURKAIP1, AXIN1, B3GALT6, B3GNT3, B4GALNT4, B4GAT1, BAG2, BAK1, BANF1, BANP, BATF, BATF3, BCAP31, BCAT2, BCL2L12, BCL2L15, BCL3, BCL9L, BMS1, BORCS6, BRD9, BRMS1, BSCL2, BTK, BUD31, BYSL, C11orf68, C1QBP, C22orf39, C3orf18, C6orf47, C8orf82, CA4, CAD, CALD1, CALR, CARMIL2, CARS1, CCAR2, CCDC102A, CCDC124, CCDC184, CCDC22, CCDC61, CCDC71, CCDC85B, CCDC86, CCDC88B, CCND2, CCND3, CCNE1, CCR7, CCT3, CCT5, CCT7, CD19, CD274, CD2BP2, CD53, CDC20, CDC34, CDC37, CDC45, CDHR4, CDIPT, CDK10, CDK2AP2, CDK6, CDK9, CDKN2AIP, CEBPD, CENPT, CEP131, CEP250, CERS6, CFAP410, CHAC1, CHCHD4, CHD3, CHERP, CHID1, CHMP6, CHORDC1, CHST12, CHTF8, CIC, CIITA, CISH, CIZ1, CLASRP, CLCN7, CLIC1, CLK2, CLN3, CLN8, CLPP, CLPTM1, CLSTN1, CLUH, CMPK2, CMTR1, CNP, CNPY4, COASY, COG4, COG7, COLGALT1, COQ4, COQ9, CPSF1, CRAT, CRELD1, CRELD2, CRKL, CRYL1, CSF1, CSK, CTBP1, CTDP1, CTSZ, CTU2, CUL4A, CXorf38, CYB561A3, CYB5D2, CYC1, DAPK3, DAXX, DCPS, DCTPP1, DDAH2, DDIT3, DDOST, DDRGK1, DDX11, DDX39B, DDX51, DDX54, DDX56, DEAF1, DEDD2, DEF6, DEF8, DENND2D, DENND4B, DENND6B, DGCR2, DHODH, DHRS7B, DHX16, DHX30, DHX34, DHX37, DHX38, DHX58, DKC1, DLGAP4, DMAP1, DNAAF5, DNAH12, DNAH17, DNAJA3, DNAJB11, DNAJB5, DNAJC13, DNM2, DNPEP, DOHH, DOK2, DOLK, DOT1L, DPF3, DPH2, DPH7, DPP3, DRAP1, DRG2, DTX1, DTYMK, DUS1L, DUSP7, DYNC1H1, E2F2, E4F1, EBNA1BP2, EBP, EDC4, EDEM2, EEF1AKMT1, EEF1AKMT4, EEFSEC, EFNA1, EGLN2, EHBP1L1, EHMT1, EHMT2, EIF2B4, EIF3B, EIF4G1, EIF5A, ELAC2, ELL3, ELMO2, ELMO3, ELOF1, ELP6, EMC1, EMC9, EMG1, EML5, EMP3, ENDOG, EPSTI1, ERAL1, ERCC2, ERGIC1, ERP29, ESPL1, ESRRA, EVI5, EVI5L, EXOSC4, EXOSC5, EXOSC6, EXTL3, FADD, FADS3, FAM193B, FAM217B, FAM78A, FAM89B, FARSA, FASN, FASTK, FASTKD4, FBL, FBRS, FBXL6, FBXO46, FBXW5, FBXW9, FCHO1, FDFT1, FDPS, FDXACB1, FEN1, FERMT3, FGD2, FKBP4, FKBP8, FLNA, FLOT1, FLT3LG, FN3KRP, FOSL1, FOXM1, FOXS1, FPGS, FTCDNL1, FTSJ3, FXR2, FZR1, GALK1, GATAD2A, GATD1, GATD3, GDI1, GEMIN6, GEMIN7, GEMIN8, GET3, GET4, GFER, GGA1, GLI4, GLIS1, GMIP, GMPPB, GNB1L, GNB2, GNL1, GOLGA1, GPAT4, GPATCH4, GPR137, GPS1, GRAMD1A, GRIPAP1, GRK2, GRN, GRWD1, GSDMD, GSPT1, GSTZ1, GTF3C1, GTF3C5, GTPBP2, GZMA, H1-10, HAX1, HDAC4, HDAC7, HDGF, HDGFL2, HDHD5, HDLBP, HEMK1, HEXIM1, HGH1, HIGD1B, HINFP, HIRA, HIVEP3, HK3, HM13, HMBS, HMCES, HMGA1, HMOX2, HPS6, HS3ST1, HSF1, HSP90AA1, HSP90AB1, HSP90B1, HSPA1A, HSPA4, HSPBP1, HSPE1, HSPH1, HTRA2, HTT, HYOU1, IBA57, ICAM1, IDH2, IDO1, IER3, IFI30, IFI35, IFI44, IFI6, IFIH1, IFIT2, IFIT3, IFIT5, IFRD2, IFT140, IL12RB1, IL18BP, IL23A, ILF2, IMP4, IMPA2, INCENP, INTS1, INTS11, INTS15, INTS3, INTS5, IPO4, IPO9, IRAK1, IRF1, IRF2, IRF3, IRF4, IRF8, IRF9, IRS1, ISG15, ISG20L2, ITPR3, ITPRIP, JADE2, JAG2, JAK3, JAKMIP1, JMJD6, KAT2A, KCNK1, KCNK5, KCNN4, KDELR1, KEAP1, KHNYN, KIAA2013, KIF18B, KLHDC4, KMT2B, KMT2D, KPNA2, KRI1, LAG3, LAP3, LAT, LCAT, LEMD2, LETM1, LGALS3BP, LIMK2, LIMS2, LIPE, LMAN2L, LMNB2, LMO2, LPAR2, LPAR5, LPCAT1, LPCAT4, LRCH4, LRP10, LRP5, LRRC24, LRRC41, LRRC61, LRRC8E, LRSAM1, LRWD1, LSM2, LTAP1, LTB, LYPLA2, LZIC, LZTR1, MAEA, MAGIX, MANF, MAP1S, MAP3K11, MAP3K14, MAP4K1, MAP4K2, MAP7D1, MAPKAPK3, MARS1, MAX, MAZ, MBD3, MBLAC1, MCL1, MCM2, MCM3, MCM4, MCM5, MCM7, MCRIP1, MED15, MED16, MED22, MED24, MED8, METRNL, METTL13, MEX3D, MFAP1, MFSD12, MGAT1, MID1IP1, MIDN, MIIP, MKNK1, MLC1, MLF2, MLLT1, MLYCD, MMACHC, MMS19, MOGS, MON1A, MORF4L2, MOV10, MPI, MPP1, MPV17L2, MRI1, MRM1, MRPL12, MRPL28, MRPL37, MRPL40, MRPL51, MRPS11, MRPS12, MRPS34, MRPS6, MRTO4, MTFP1, MTHFR, MTRFR, MVD, MX1, MX2, MYBBP1A, MYDGF, MZF1, N4BP3, NAA10, NAPA, NBEAL2, NCDN, NCF1, NCKIPSD, NCLN, NCOR2, NDOR1, NDUFS3, NDUFS6, NDUFS8, NDUFV1, NDUFV3, NEIL1, NELFA, NELFB, NEU1, NFE2, NFKBIB, NFKBIE, NHERF1, NHP2, NIP7, NLRC5, NLRX1, NMI, NOC2L, NOC4L, NOL12, NOL3, NOL6, NOLC1, NOP14, NOSIP, NOTCH1, NPLOC4, NPM3, NPRL3, NR1H2, NR2C2AP, NSD2, NSDHL, NSUN2, NT5C, NT5DC2, NT5E, NTMT1, NUBP2, NUDC, NUDCD3, NUDT1, NUDT22, NUMA1, NUP188, NUP210, NUP62, NUP85, NXT1, OAS2, OGFR, OIP5, ORAI1, OSM, OTUB2, OTUD5, OTULIN, P4HTM, PAGR1, PALM3, PAQR4, PARP9, PATZ1, PCBP1, PCNX3, PCYT2, PDCD11, PDCD2, PDE12, PDE6D, PDF, PDXK, PDZD11, PELP1, PES1, PEX11G, PGAM5, PGLS, PGP, PGS1, PHB1, PHB2, PHF1, PHF23, PHGDH, PIAS4, PIEZO1, PIGQ, PIM2, PIM3, PITPNM1, PITRM1, PKM, PKMYT1, PLAC8, PLEC, PLEKHG6, PLOD1, PLSCR1, PMEL, PMEPA1, PMPCA, PNP, PNPLA6, PNPLA7, POLD1, POLD2, POLR1A, POLR1C, POLR1G, POLR2D, POLR2E, POLR3H, POMGNT2, POP7, POU2F2, PPA1, PPIE, PPIF, PPIP5K1, PPM1M, PPP1R10, PPP1R11, PPP1R12C, PPP1R18, PPP5C, PPRC1, PRCC, PREB, PREP, PRKCSH, PRKD2, PRMT5, PRPF6, PRPF8, PRPSAP1, PRR22, PRRC2A, PSKH1, PSMA5, PSMB10, PSMB5, PSMB8, PSMC1, PSMC3IP, PSMC4, PSMC5, PSMD2, PSMD3, PSMD4, PSMD8, PSME2, PSMF1, PSMG3, PSPH, PTGES2, PTOV1, PTPA, PTPN1, PTPRCAP, PTRH2, PUDP, PUF60, PUS1, PYCR1, PYM1, QRICH2, QTRT1, RAB19, RAB8A, RAD52, RAD9A, RAE1, RALY, RANGAP1, RARA, RASSF1, RBCK1, RBM10, RBM14, RBM38, RBM42, RCC1L, RCC2, REC8, REEP4, RELB, RENBP, RER1, RETREG2, RFXANK, RGS19, RHBDF2, RHEBL1, RHOF, RHOG, RIC8A, RIOX2, RIPK1, RNF126, RNF157, RNF187, RNF19B, RNF213, RNF24, RNF25, RNF40, RNF41, RNPEP, RPA2, RPP25, RPP25L, RPP40, RPS19BP1, RPS6KA4, RPS6KB2, RPUSD3, RRBP1, RRP1, RRP12, RRP7A, RRP9, RSAD2, RSL1D1, RSPH3, RTP4, RUSF1, RUVBL1, RUVBL2, RXRB, S1PR4, S1PR5, SAE1, SAMHD1, SARS1, SART1, SBNO2, SCAF1, SCAMP4, SCARB1, SCLY, SCO2, SCRIB, SDF2L1, SDF4, SDHAF2, SDR39U1, SELP, SEPTIN9, SERHL2, SF3A1, SF3A2, SF3B2, SF3B4, SGTA, SH3BP2, SH3GLB2, SHMT2, SIGIRR, SIGMAR1, SIT1, SLC1A5, SLC25A11, SLC25A19, SLC25A28, SLC27A4, SLC29A1, SLC2A8, SLC35A2, SLC35B1, SLC35H1, SLC37A1, SLC37A2, SLC39A1, SLC39A3, SLC39A7, SLC3A2, SLC5A2, SLC61A1, SLC6A9, SLC7A5, SLX4, SLX9, SMARCA4, SMARCB1, SMG9, SMPD1, SMPD4, SMYD5, SNAI1, SNAP29, SNRNP200, SNRNP35, SNRNP70, SNRPA, SNUPN, SOCS1, SOCS3, SP110, SPG7, SPHK2, SPNS1, SPOUT1, SPPL2B, SPSB3, SPTAN1, SPTLC2, SQSTM1, SREBF2, SRF, SRM, SRRT, SSU72, STARD3, STARD8, STAT1, STAT2, STAT5A, STK11, STK25, STKLD1, STOML2, STRN4, SUPT4H1, SURF2, SURF4, SURF6, SYMPK, SYN3, SYNE3, SYNGR2, SYVN1, TADA3, TAF1C, TAF6, TAGAP, TAOK2, TAP1, TAP2, TARBP2, TARS1, TARS2, TASL, TBC1D10B, TBC1D10C, TBC1D7, TBCD, TBL2, TBL3, TBX21, TBXA2R, TCF3, TCOF1, TCP1, TCTA, TEDC2, TELO2, TERF2, TESK1, TEX264, THAP11, THAP3, THAP4, THAP7, THEM6, THEMIS2, THOC3, THOC6, THOP1, THYN1, TIFA, TIGD3, TIMELESS, TIMM10, TIMM13, TIMM22, TIMM23, TIMM44, TIMM50, TIMM8A, TKT, TLDC2, TLE3, TMC6, TMC8, TMED9, TMEM101, TMEM109, TMEM115, TMEM120A, TMEM129, TMEM161A, TMEM235, TMEM238, TMEM259, TMEM94, TMUB2, TNFRSF13C, TNFRSF1A, TNFRSF4, TNIP2, TNRC18, TOLLIP, TOMM34, TOMM40, TONSL, TOP3A, TOP3B, TOR2A, TPGS1, TPRA1, TPRG1L, TRABD, TRADD, TRAF2, TRANK1, TRAP1, TRAPPC14, TREX1, TRIB1, TRIB3, TRIM14, TRIM25, TRIM26, TRIM28, TRIM38, TRIM47, TRIM5, TRIP13, TRIR, TRMT1, TRMT61A, TRPM8, TRPV2, TRRAP, TSC2, TSC22D4, TSEN54, TSFM, TSGA10IP, TSLIG3C, TSPAN17, TSR3, TSSC4, TTLL12, TUBB, TUBGCP2, TUBGCP6, TUFM, TWNK, TXNRD2, TYSND1, UBA7, UBAC1, UBALD1, UBALD2, UBE2J2, UBE2L6, UBE2M, UBE2S, UBFD1, UBR4, UBTF, UCKL1, UFSP1, ULK3, UNC13D, UNC45A, UNC93B1, UPF1, UQCC3, UQCRC1, URB2, USB1, USP10, USP19, USP21, USP5, UTP4, VARS1, VARS2, VASP, VPS52, WARS1, WDR12, WDR18, WDR4, WDR46, WDR5, WDR62, WDR74, WNT11, WRAP53, WRAP73, WRNIP1, WSB2, XAF1, XBP1, YARS1, YIF1A, YIPF2, YIPF3, YJU2, YWHAH, ZAP70, ZBTB32, ZBTB48, ZBTB7A, ZC3H18, ZC3HC1, ZDHHC24, ZER1, ZFTRAF1, ZFYVE19, ZFYVE21, ZNF202, ZNF296, ZNF32, ZNF384, ZNF511, ZNF598, ZNF646, ZNF771, ZNF862, ZNFX1, ZNHIT2, ZNHIT3, ZNRD2
Column: DataSheet_1.xlsx-CD8_D7-Unnamed_1
Caption: and 39 at day 15 (14 upregulated and 25 downregulated) ( Figure 3A ; **Supplementary File 1**)  Click here for additional data file

Genes (909): A2M, AASS, ABCD3, ABHD17B, ABHD18, ABHD3, ABI1, ABLIM1, ABRACL, ABRAXAS1, ABRAXAS2, ACAT1, ACSL3, ACSL4, ADAM17, ADAM9, ADARB1, ADPRM, AEBP2, AFF4, AGA, AGPS, AGTPBP1, ALG6, ALMS1, ANAPC16, ANKRA2, ANKRD12, ANKRD13A, ANKRD13C, ANKRD28, ANKRD44, ANO6, ANXA7, AOPEP, AP3M1, APOOL, APP, APPL1, AQR, ARAP2, ARB2A, ARHGAP12, ARHGAP18, ARHGAP25, ARHGAP6, ARHGEF6, ARID4B, ARIH1, ARL15, ARL4A, ARL5B, ARMC8, ARNT, ARPC3, ASDURF, ASH1L, ATAD2B, ATF6, ATG12, ATG14, ATL2, ATOSA, ATP10D, ATP11B, ATP2B1, ATP6V1G1, ATP7A, ATP8A1, ATP8B4, ATRN, ATXN1, AVL9, AVPI1, AZIN1, B4GALT1, BAG3, BAZ2B, BBOF1, BCAP29, BCAS3, BCLAF1, BECN1, BEND7, BIRC2, BLTP1, BLTP3B, BRAF, BRCC3, BRWD1, BRWD3, BTBD1, BTBD9, BTD, C1D, C1GALT1, C1orf54, C2CD5, C2orf76, CACNB1, CACUL1, CAMK1D, CAMK4, CAMKMT, CARF, CBLB, CBLL1, CCDC112, CCNC, CCNG1, CCNG2, CCNI, CCNJ, CCNL1, CCNT1, CCNT2, CCPG1, CD109, CD1E, CD28, CD3G, CD47, CD80, CD9, CD96, CDC42SE2, CDC50A, CDIN1, CDK17, CDKN1B, CEMIP2, CEP170, CEP97, CERT1, CFTR, CHD6, CHD9, CHIC1, CHIC2, CHM, CHMP2B, CHRAC1, CIBAR1, CLASP2, CLCC1, CLDND2, CLIC4, CLIP1, CLIP4, CLK1, CLK4, CLYBL, CMC1, CMTM6, CNEP1R1, CNIH4, CNOT2, CNOT6L, COCH, COG2, COG6, COL11A1, COQ10B, CPD, CPEB2, CPEB4, CPNE3, CRBN, CREBRF, CREG1, CREM, CRLF3, CROT, CRTAM, CRYBG1, CRYZL1, CSDE1, CSNK1A1, CSNK1G1, CTDSPL2, CTSW, CUL2, CUL3, CUL5, CWC25, CWC27, CYP2U1, CYTH1, DAZAP2, DCAF10, DCAF17, DCAF6, DCTN4, DCUN1D1, DDX3X, DDX6, DECR1, DENND1B, DENND4A, DENND4C, DGKH, DHRS12, DHX36, DHX40, DIAPH2, DIPK2B, DNAJB14, DNAJB9, DNAJC10, DNAJC3, DPP8, DSTYK, DTWD1, DUSP10, DUSP11, DYM, DYNC1LI2, DYNLT1, DYNLT3, DYSF, DZIP3, EDEM3, EFCAB9, EHBP1, EIF1B, EIF2AK3, EIF2AK4, EIF3E, EIF5, ELF1, ELF2, ELL2, ELOA, EMP2, ENOX2, ENTPD7, EOMES, EPAS1, EPC1, EPHA1, ERBIN, ERCC4, ESCO1, ETS1, EXOC4, EXOC5, EXOC6, EXOC6B, FAH, FAM114A1, FAM117B, FAM13B, FAM149B1, FAM174A, FAM3C, FAM76B, FAM91A1, FANCL, FAR1, FBXL20, FBXO11, FBXO32, FBXO33, FBXO9, FCER1G, FER, FHIP2A, FIG4, FKBP5, FMO5, FNDC3A, FNIP1, FOSB, FRA10AC1, FRS2, FUT8, FXYD1, FXYD7, FYN, FZD5, G2E3, GAB1, GABARAPL2, GALNT1, GALNT10, GALNT3, GALNT7, GARNL3, GBE1, GCA, GFOD1, GGPS1, GINM1, GIT2, GLCCI1, GLMN, GMFB, GNAQ, GNAT2, GNG12, GOLGB1, GOLIM4, GOLM2, GPATCH8, GPBP1, GPBP1L1, GPCPD1, GPR141, GPX2, GRAP2, GTF3C3, GYG1, H1-2, H1-4, H2AZ2, H2BC21, H2BC3, H3-3A, HAPSTR1, HCFC2, HCST, HDAC9, HEBP2, HERPUD1, HERPUD2, HLTF, HMG20A, HMGN4, HNRNPK, HNRNPLL, HP1BP3, HPS3, HSD11B1, HSPBAP1, HTATIP2, HYCC1, IFT46, IFT80, IGF2, IKZF5, IL27, IMMP1L, ING3, INPP4B, INPP5D, INTS12, INTS6, INTS6L, IQGAP1, IQGAP2, IRAK4, ISCA1, ITGA4, ITGA6, ITGAE, ITGAV, ITGB1, ITGB3BP, ITK, ITPR2, IVNS1ABP, JADE1, JAG1, JAK1, JKAMP, JMJD1C, KANSL1, KANSL2, KARS1, KAT6A, KAT6B, KAT7, KCTD7, KCTD9, KDM2A, KDM3A, KDM4C, KIAA1328, KIDINS220, KIF1B, KIF2A, KIF3B, KLF10, KLF12, KLF3, KLF7, KLHL15, KLHL28, KLHL7, KLRF1, KLRK1, KMT2E, KPNA1, KRAS, LANCL2, LATS1, LCORL, LCP2, LEPROT, LGALS8, LIN52, LONRF3, LPP, LRBA, LRRC40, LRRC7, LRRC8C, LRRK2, LSM1, LYSMD3, MAGI2, MAGI3, MAGT1, MAN1A1, MAN2A1, MANBA, MANEA, MAP3K20, MAP3K7, MAP3K8, MAPK9, MARCHF6, MARCKS, MARK3, MARVELD2, MBIP, MBNL1, MBTD1, MBTPS2, MCU, MED12L, MED13L, MEF2A, METTL14, METTL9, MIB1, MIER1, MIMS2, MISO1, MKLN1, MLF1, MON2, MPC1, MPZL3, MRTFB, MSRB3, MTM1, MTMR1, MTMR9, MTRF1L, MTSS1, MYEF2, MYL3, MYLK3, MYNN, MYO5A, MYSM1, NAA35, NAE1, NAPB, NCEH1, NCK1, NCOA2, NDEL1, NDFIP1, NDFIP2, NDRG3, NEDD1, NEK1, NEK3, NEK7, NEK9, NEMF, NF1, NFIA, NFIC, NIBAN1, NME7, NNT, NPC2, NPEPPS, NPTN, NR1D2, NR3C1, NR4A3, NRIP1, NSF, NSL1, NT5DC1, NTRK3, NUCB2, NUMB, NUP107, NUP42, OCIAD1, OCLN, OGA, OGDH, OGT, OSBPL1A, OSBPL9, OSER1, OXCT1, OXR1, PACS1, PAFAH1B2, PAG1, PAIP2, PAK2, PAN3, PANK2, PATJ, PAWR, PBRM1, PBX3, PCCA, PCMTD2, PDE3B, PDE4B, PDE4D, PDE7A, PDS5A, PELI1, PFKM, PHACTR1, PHACTR2, PHF20, PHF20L1, PHTF2, PIAS1, PIAS2, PICALM, PIGP, PIK3C3, PIK3CA, PIP4K2A, PJA2, PLA2G12A, PLCD1, PLEKHA3, PNN, PNPLA8, PNRC1, POC1B, POLI, POLK, POLR2K, POLR3F, PPIL4, PPM1B, PPME1, PPP1CB, PPP1CC, PPP1R12A, PPP1R2, PPP2R2A, PPP2R5A, PPP2R5E, PRELID2, PRELID3B, PREX2, PRKACB, PRKAG1, PRKCB, PRKD3, PRKRA, PRMT9, PROCA1, PRP4K, PRPF39, PRRG2, PSPC1, PTAR1, PTBP2, PTBP3, PTEN, PTPN11, PTPN13, PTPRA, QKI, QRSL1, RAB11FIP2, RAB18, RAB2A, RAB2B, RAB33B, RAB3GAP2, RAB5A, RAD21, RALB, RALGAPB, RAP1B, RAP1GDS1, RAP2A, RAPGEF2, RAPH1, RASA2, RASGEF1A, RASGEF1B, RASSF2, RASSF5, RB1, RBL1, RBM3, RBM39, RBM48, RBPJ, RC3H1, RCBTB2, RCOR3, RECQL, REL, RELCH, REPS2, RFX3, RGS2, RIC8B, RICTOR, RIOK3, RIT1, RLF, RLIM, RMDN2, RNF115, RNF13, RNF139, RNF168, RNF19A, RNGTT, ROCK1, ROR1, RORA, RPAP2, RPL17, RPS25, RPS6KA3, RPS6KC1, RPS8, RRAS2, RSRC1, RTKN, RUFY2, RYBP, S100A4, S100A5, S100PBP, S1PR1, SACM1L, SAMD8, SAMTOR, SAT1, SATB1, SAV1, SBDS, SCAF11, SCAF4, SCAPER, SCML4, SEC22A, SEC24A, SEC24B, SEC63, SENP2, SENP5, SEPSECS, SEPTIN7, SERAC1, SERINC1, SERPINB8, SESN3, SF3B1, SFXN3, SGK3, SH2D1A, SHC4, SHLD1, SHOC2, SIK3, SIRT1, SKIL, SLA2, SLAIN2, SLC12A6, SLC23A1, SLC23A2, SLC25A16, SLC25A24, SLC25A30, SLC2A3, SLC35A3, SLC35D1, SLC36A1, SLC38A6, SLC39A6, SLC40A1, SLC44A1, SLC49A4, SLC4A7, SLC5A10, SLC71A1, SLC71A2, SLC7A7, SLC8B1, SLC9A9, SLC9B2, SLF2, SLK, SLU7, SMAD2, SMARCA5, SMG1, SMURF2, SNRK, SNX13, SNX14, SNX4, SORL1, SOS2, SP3, SPAG1, SPOPL, SPPL2A, SPRTN, SPRY1, SPRY2, SPTY2D1, SREK1, SRGN, SRSF11, SRSF5, SS18L2, SSBP2, SSR1, SSX2IP, ST3GAL6, ST8SIA4, STAG1, STAG2, STAM2, STAT4, STIM2, STK17B, STK4, STMP1, STRN3, STX12, STXBP5, SUCO, SUPT3H, SUSD1, SVBP, SYCP3, SYNJ1, SYPL1, SYTL2, SYTL3, TAF15, TAF2, TAF8, TAMALIN, TASP1, TAX1BP1, TBC1D23, TBCE, TBPL1, TCAIM, TCF12, TCP11L2, TDRD3, TEKT5, TENM1, TENT4B, TET2, TFRC, TIA1, TIGAR, TM7SF3, TM9SF2, TM9SF3, TMED2, TMEM108, TMEM135, TMEM167B, TMEM220, TMEM267, TMEM41B, TMEM79, TMEM87B, TMEM9B, TMF1, TMX3, TNFAIP3, TNFRSF1B, TNIK, TNKS2, TOB1, TOGARAM1, TOM1L2, TOMM20, TOP2B, TP53INP1, TPM3, TRAF1, TRAPPC6B, TRIM23, TRIP11, TRMT11, TRMT13, TRPC4, TRPM7, TRPS1, TSNAX, TTC13, TTC14, TTC21B, TUT7, TVP23B, TWSG1, TXNIP, TYW5, UBAC2, UBE2H, UBE2Q2, UBL3, UBLCP1, UBR2, UBR5, UBXN2B, UBXN7, UEVLD, UHMK1, UIMC1, URI1, USP12, USP15, USP28, USP33, USP37, UTP6, UTRN, VAMP4, VAV3, VEZT, VMA21, VPS13B, VPS13D, VPS26A, VPS35L, VPS37A, VPS8, VSIG10, VTA1, VTI1A, WASL, WBP4, WDPCP, WDR11, WDR35, WDR48, WDSUB1, WSB1, WWC3, XIAP, XRCC4, XRN1, XYLT1, YEATS2, YIPF6, YPEL2, YPEL3, YTHDF3, ZBTB1, ZBTB11, ZBTB33, ZBTB35, ZBTB38, ZBTB41, ZC3H12C, ZDHHC1, ZDHHC17, ZDHHC20, ZDHHC23, ZFAND1, ZFC3H1, ZFP14, ZFYVE16, ZMYM5, ZMYND11, ZNF140, ZNF184, ZNF24, ZNF248, ZNF280D, ZNF292, ZNF382, ZNF41, ZNF432, ZNF462, ZNF512, ZNF527, ZNF569, ZNF608, ZNF609, ZNF614, ZNF624, ZNF644, ZNF654, ZNF655, ZNF711
Column: DataSheet_1.xlsx-CD8_D7-Unnamed_7
Caption: and 39 at day 15 (14 upregulated and 25 downregulated) ( Figure 3A ; **Supplementary File 1**)  Click here for additional data file

Genes (347): ABCF1, ABHD12, ABHD17A, ABHD8, ABI3, ABR, ACTN4, ADAMTSL4, ADGRE5, ADGRG1, ADGRG5, ADPRS, ADRB2, AGFG2, AIP, ALDOA, ALG12, ALKBH4, ANKRD13D, AP1S1, APH1A, ARF1, ARF6, ARHGEF12, ARPC1B, ARRDC1, ATG101, ATG4B, ATG4D, ATOSB, ATP2B4, B3GALT6, B3GNT3, BATF, BAX, BAZ2A, BCAP31, BHLHE40, BIN1, BLOC1S3, BORCS6, BRD2, C11orf68, CA4, CAP1, CASP7, CBX4, CCDC71, CCDC85B, CCDC88B, CD151, CD3D, CD81, CD82, CD8A, CDC34, CDC42EP3, CDIPT, CDKN2D, CDYL, CEBPD, CERS2, CHST12, CISH, CITED4, CLCF1, CLN8, CLP1, CMTM3, CNP, CNPY4, CORO1A, CREB3, CRELD2, CSF1, CTSA, CTSB, CTSC, CTSW, CX3CR1, CXCR3, CYB561D2, CYTH4, CYTIP, DDX41, DEDD2, DEF6, DHX58, DNASE1L1, DOHH, DOK2, DPF3, DPYSL2, DUSP1, DUSP2, DUSP5, EBP, ECI1, ECM1, EFHD2, EGLN2, EHBP1L1, ELOVL1, EMD, EMP3, ERBB4, ESPN, EVI5, EXOC3L2, EXOC7, EXOSC6, FAM50A, FAM89B, FCGR3A, FERMT3, FEZ1, FGR, FHL3, FIBP, FLNA, FLOT2, FMNL1, FYCO1, GATD3, GEMIN7, GNAI2, GNB2, GOLGA7, GRID2, GRK2, GSDMD, GYG1, H1-10, HCLS1, HDLBP, HEXIM1, HMCES, HNRNPF, HSF1, HSPA6, HYAL2, ICAM3, IER2, IFFO1, IFNG, IFRD2, ILK, IRF1, IRF3, IRF9, ITGB2, JUN, JUNB, JUND, KCNK1, KEAP1, KIF1A, KLF6, LAG3, LAMP1, LAPTM5, LAT, LCK, LFNG, LGALS3BP, LIMD1, LITAF, LLGL2, LPAR2, LPAR5, LRCH4, LRPAP1, LRRC61, LRRC8A, LRRFIP1, LYPLA2, LZTR1, MAF1, MAP2K3, MAP7D1, MAPKAPK3, MAPRE2, MAZ, MED15, MGAT1, MICAL1, MIF4GD, MLF2, MLYCD, MOB3A, MPV17L2, MYO18A, MYO9B, NAGA, NAGLU, NBEAL2, NCOR2, NDOR1, NECAP2, NEU1, NEURL1B, NFKBIE, NHERF1, NKG7, NLRC5, NOSIP, NPRL2, NR1H2, OGFR, PALD1, PAQR4, PARVG, PCBP1, PDXK, PDXP, PECAM1, PEF1, PHF23, PITPNM2, PLBD2, PLEC, PLEK, PLEKHF1, PLOD1, PLVAP, PMEPA1, PMM1, PPP1R18, PRAF2, PRR14, PRR5, PSTPIP1, PTH1R, PTPRCAP, PTPRE, PTPRJ, PUF60, PVRIG, QSOX1, RAB1B, RAB22A, RAB5C, RAB7A, RAC2, RAP2B, RARA, RASGEF1A, RASSF1, RBCK1, RBFOX1, RBM42, RFXANK, RGS19, RHBDF2, RHOD, RHOF, RHOG, RIC8A, RNF126, RNF20, RNF25, RPS6KA1, RRAGA, RRBP1, RTP4, S1PR4, S1PR5, SARS1, SASH3, SCAMP3, SDC4, SEMA4A, SERPINB9, SERTAD1, SERTAD3, SH2D2A, SH2D3C, SIGIRR, SIT1, SLC25A1, SLC2A8, SLC35H1, SLC39A1, SLC39A7, SLC61A1, SMARCA4, SMARCD2, SMPD1, SPTLC2, SQSTM1, SRRT, ST3GAL4, ST6GALNAC4, ST8SIA5, STK11, STRIP1, STX11, STXBP2, SUPT4H1, SURF4, SYTL1, TBC1D10B, TBC1D10C, TBX21, TBXA2R, TES, TESK1, THAP11, TIPE2, TLN1, TMC8, TMED3, TMED4, TMEM115, TMEM120A, TMEM129, TMEM140, TMEM238, TMEM259, TNFRSF1A, TNFRSF25, TPRA1, TPST2, TRADD, TRAFD1, TREX1, TRIB3, TRPM2, TRPV2, TSSC4, UCP2, UNC119, USB1, VAV1, VEGFA, WARS1, WDR1, WRNIP1, WSB2, XBP1, YIPF3, YWHAH, ZBTB7A, ZDHHC12, ZDHHC24, ZFTRAF1, ZGPAT
Column: DataSheet_1.xlsx-CD8_D15-Unnamed_1
Caption: and 39 at day 15 (14 upregulated and 25 downregulated) ( Figure 3A ; **Supplementary File 1**)  Click here for additional data file

Paper: PMC10619675 (part 3 of 5)
